Paper: PMC2708922
Gene lists read by software from the paper's tables and supplementary files (Rummagene). Names were converted to human gene symbols, whatever the organism studied; row order is not kept.

Column: pone.0006309.s005.xls-all-target_genes
Caption: were performed in mirbase. A complete list of the targets could be found in **table S5**  Complete list of the miRNA predicted targets(0.05 MB XLS)  Click here for additional data file
Genes (14): GIGYF1, HMBOX1, UBE2Z, MDGA1, HSF2, BTG3, CLIP3, REXO2, TMEM248, GLRB, UBTD2, SIM2, TSHZ3, GAB1

Column: pone.0006309.s005.xls-all-Unnamed_2
Caption: were performed in mirbase. A complete list of the targets could be found in **table S5**  Complete list of the miRNA predicted targets(0.05 MB XLS)  Click here for additional data file
Genes (11): TAOK3, CARTPT, ACVR2B, UVRAG, LRRC4C, NKX2-1, CSNK2A2, BRSK1, KPNA3, INO80E, CARNMT1

Column: pone.0006309.s005.xls-all-Unnamed_4
Caption: were performed in mirbase. A complete list of the targets could be found in **table S5**  Complete list of the miRNA predicted targets(0.05 MB XLS)  Click here for additional data file
Genes (45): DYRK1B, YPEL3, SIRT7, HSP90B1, MTF1, RNF217, PDIA3, SYNJ1, ATP6AP2, MED12L, NOG, EP300, ARFGEF1, ABCB7, NME7, CCKBR, TNRC6A, CHD9, MAF1, SCAF11, CAND1, TMSB10, DYNLL2, ST8SIA3, ELAPOR2, GTF2H1, AKAP1, USP48, SRSF11, USP47, STRADB, RAB34, PLAA, UCP3, LBR, INO80, WNT10B, PNPLA6, PRKAG2, DNMT1, COL2A1, C1GALT1, GLRX5, NPTN, DOCK6

Column: pone.0006309.s005.xls-all-Unnamed_6
Caption: were performed in mirbase. A complete list of the targets could be found in **table S5**  Complete list of the miRNA predicted targets(0.05 MB XLS)  Click here for additional data file
Genes (14): STMN1, NPAS4, AP2M1, ZIC3, ZBTB5, SLC39A5, ZHX3, MYCN, GRB7, DNAJC13, HOXD13, PLAU, RSF1, EN2

Column: pone.0006309.s005.xls-all-Unnamed_7
Caption: were performed in mirbase. A complete list of the targets could be found in **table S5**  Complete list of the miRNA predicted targets(0.05 MB XLS)  Click here for additional data file
Genes (57): CELSR2, MTOR, TSC22D3, TBX1, ZFP36L1, BRINP2, MAP2K1, NTN4, HBP1, SLC25A1, ZHX2, YIPF4, JMJD1C, UCK2, ADGRB3, PTPN9, PLSCR3, SLC18A3, PLCB4, TBC1D22A, SDC2, TM9SF4, ST3GAL3, MAB21L2, GIT2, COL13A1, ADGRA2, ITPR1, FYN, SNX13, FBXW11, RAB23, FOXK2, PPP1R12C, ITPR2, NPTX2, FOXO3, VAMP8, ARHGAP24, SLC10A3, SSC4D, ARSJ, CYRIB, FAM81A, EZR, EVI5L, RNF130, FOXF2, REV1, WHR1, TMEM169, HBEGF, GPC3, ZIC2, HOXA5, ZCCHC3, RYK

Column: pone.0006309.s005.xls-all-Unnamed_8
Caption: were performed in mirbase. A complete list of the targets could be found in **table S5**  Complete list of the miRNA predicted targets(0.05 MB XLS)  Click here for additional data file
Genes (8): INSM1, MTMR3, MTOR, SMARCA5, TRIB2, HS3ST2, FZD8, AGO2

Column: pone.0006309.s005.xls-all-Unnamed_9
Caption: were performed in mirbase. A complete list of the targets could be found in **table S5**  Complete list of the miRNA predicted targets(0.05 MB XLS)  Click here for additional data file
Genes (77): ENAH, HSPG2, MYB, TBPL1, SPRYD3, CCDC28A, CCNE1, HSPA4L, PNPLA6, TFAP2D, AP2A1, SPTBN2, INPP5J, ARHGDIA, DLL1, CDCA4, CLASRP, RASGEF1B, PCDH9, RSBN1, CAPZA2, ZSWIM3, KLC4, COPS2, KIF21A, WEE1, ATXN2, G0S2, ZNF423, BFAR, TMEM87B, RNF217, RBM6, GPR63, BMX, HIRA, KBTBD2, KCNN4, EPHA1, ZMYM2, TSPYL2, SCOC, PTH, WHR1, SETD3, WNT7A, SLC6A4, EDA, PIP4P2, VAMP8, SPSB4, CHPT1, OTUB1, TMEM87A, FRMPD1, BORCS6, CHEK1, ZNF622, CDC42EP2, LRP6, RTL3, CHORDC1, YWHAQ, SESN1, ARMCX2, PIAS1, TBP, NLGN1, HIGD1A, CLDN12, MAP2K1, TSPAN5, SLC20A2, OTX1, CUL2, IL1RAPL1, PEX13

Column: pone.0006309.s005.xls-all-Unnamed_10
Caption: were performed in mirbase. A complete list of the targets could be found in **table S5**  Complete list of the miRNA predicted targets(0.05 MB XLS)  Click here for additional data file
Genes (50): DNMT1, ROBO1, PRKAG2, RNF44, KLF4, PLAA, COL2A1, UCP3, ST8SIA3, GAP43, USP47, SIRT7, NPTN, YPEL3, DOCK6, CMTR1, ATP2A2, MACIR, RAB34, WNT10B, ATP6AP2, EP300, TMEM9B, AKAP1, RNF217, ELAPOR2, RMND5A, GLRX5, SCAF11, INO80, MEOX2, MAF1, TMSB10, CCKBR, HAS3, PNPLA6, VCF1, WDR20, DYNLL2, STRADB, C1GALT1, PDIA3, CHD9, ABCB7, HSP90B1, DYRK1B, MED12L, SKP1, NOG, NME7

Column: pone.0006309.s005.xls-all-Unnamed_11
Caption: were performed in mirbase. A complete list of the targets could be found in **table S5**  Complete list of the miRNA predicted targets(0.05 MB XLS)  Click here for additional data file
Genes (46): RLF, SYNPR, MTCL1, MAP3K10, FOXP1, PLCL2, KANK1, ATP2A2, NPTN, PIAS3, PCGF2, PAM, TBPL1, SIX2, PLEKHJ1, ARSJ, MIGA2, RTF1, CDKN2AIP, PDIA6, DYNC1LI2, LMO1, TOM1L1, KLHL5, NR6A1, ATG5, LRRN1, LEMD3, ADGRB3, SEC24C, CARD11, PAWR, KAT2B, EIF4A2, DOCK7, HOXB5, NSMAF, FHIP1B, MAMDC2, PKNOX2, ADM, CD163, RNF34, SLITRK2, TMEM94, DHX57

Column: pone.0006309.s005.xls-all-Unnamed_12
Caption: were performed in mirbase. A complete list of the targets could be found in **table S5**  Complete list of the miRNA predicted targets(0.05 MB XLS)  Click here for additional data file
Genes (25): IL10, CHN2, PPARGC1B, SMAP1, CSMD1, PYGO2, SLC37A4, RBFOX1, SNX5, FAR2, LRFN4, LRRN3, DNAJC1, PURG, PBX3, IGF1R, PKN2, CRTAP, CEP164, HAS2, SLC25A4, CIAO2A, P4HA2, SLCO5A1, EIF4EBP1

Column: pone.0006309.s005.xls-all-Unnamed_13
Caption: were performed in mirbase. A complete list of the targets could be found in **table S5**  Complete list of the miRNA predicted targets(0.05 MB XLS)  Click here for additional data file
Genes (6): PKP4, NIPBL, DBT, DYRK3, CCNT2, ADGRL3

Column: pone.0006309.s005.xls-all-Unnamed_14
Caption: were performed in mirbase. A complete list of the targets could be found in **table S5**  Complete list of the miRNA predicted targets(0.05 MB XLS)  Click here for additional data file
Genes (35): CLCN3, DENND5A, FREM2, MATN3, STRADB, GRIA3, CITED4, RAP1A, LMBR1L, NEFM, DCUN1D5, CNTFR, TAF5, SLC12A6, NFXL1, ZER1, PTPRD, CCT3, ZSCAN21, ABCB9, ATP13A2, CSK, MTMR14, TCF7, H2AX, DUSP16, CD164L2, YBX2, STX5, KMT5C, PER1, GAL3ST3, AARS1, NEK4, MAPK7

Column: pone.0006309.s005.xls-all-Unnamed_15
Caption: were performed in mirbase. A complete list of the targets could be found in **table S5**  Complete list of the miRNA predicted targets(0.05 MB XLS)  Click here for additional data file
Genes (84): ATP2A2, JAG2, SPEN, PGM1, IL1A, FAM43A, LMBR1L, LRRC8D, YTHDC1, CCNK, TMEFF1, GRK5, SOCS1, ACTC1, CPSF6, RHEBL1, SMARCD2, RAB32, NEUROD6, TNRC6A, CHST2, GRM3, GNAO1, RRAD, USP48, DLG5, BCL9, ARID4A, DDIT4, RFX6, SUPT3H, NFIB, KCTD5, ARL6IP6, SLC7A10, EED, AP2A1, LHX8, KCNJ3, SEMA3A, LGI1, RABL6, SLC41A2, ADRB1, TIA1, ZNRF1, PRICKLE1, TNXB, RUBCNL, RAB38, REV1, CADPS, PAWR, COL13A1, ASB3, NEUROD1, GLDC, BECN1, DLL4, BCOR, NAGPA, ANKRA2, TRAPPC14, UBE2I, MAP3K5, GNAI2, RNF220, MKRN3, TMEM121, PPARGC1B, PRLR, MYBL2, KDM3A, ZFYVE26, IP6K3, MICAL1, MAP3K12, HERC2, NHLH2, ZFC3H1, ESCO1, NCOR2, CHST1, SAP30

Column: pone.0006309.s005.xls-all-Unnamed_16
Caption: were performed in mirbase. A complete list of the targets could be found in **table S5**  Complete list of the miRNA predicted targets(0.05 MB XLS)  Click here for additional data file
Genes (133): NPTN, CHORDC1, CHPT1, INSM1, G0S2, SPTBN2, CCDC28A, DNMT1, PNPLA6, CCKBR, TMEM9B, TMEM87B, KIF21A, FZD8, WDR20, DOCK6, TMSB10, BFAR, KLF4, ATXN2, PEX13, AP2A1, ARMCX2, ATP2A2, COL2A1, RASGEF1B, HIRA, MTMR3, TMEM87A, GLRX5, HSPG2, CMTR1, TBPL1, PDIA3, SCOC, ROBO1, VCF1, WHR1, SPSB4, USP47, HAS3, ARHGDIA, SLC20A2, MYB, CCNE1, INO80, GAP43, OTUB1, PIAS1, KLC4, NOG, ST8SIA3, MEOX2, CUL2, SIRT7, HIGD1A, SLC6A4, RSBN1, LRP6, MED12L, SCAF11, C1GALT1, CHD9, PCDH9, ABCB7, MAP2K1, HS3ST2, YPEL3, BMX, CLDN12, EP300, INPP5J, EPHA1, TRIB2, ELAPOR2, OTX1, AKAP1, EDA, CLASRP, PLAA, ZNF423, CAPZA2, RNF44, HSP90B1, RMND5A, VAMP8, MACIR, TFAP2D, NLGN1, ENAH, TBP, MTOR, SESN1, NME7, PIP4P2, FRMPD1, CHEK1, STRADB, RNF217, ZNF622, ZMYM2, ATP6AP2, WNT10B, CDCA4, AGO2, DYRK1B, MAF1, SPRYD3, ZSWIM3, KCNN4, TSPAN5, BORCS6, WEE1, YWHAQ, HSPA4L, DLL1, UCP3, DYNLL2, KBTBD2, SKP1, RTL3, PTH, TSPYL2, RAB34, CDC42EP2, SMARCA5, RBM6, SETD3, WNT7A, PRKAG2, GPR63, IL1RAPL1, COPS2

Column: pone.0006309.s005.xls-all-Unnamed_17
Caption: were performed in mirbase. A complete list of the targets could be found in **table S5**  Complete list of the miRNA predicted targets(0.05 MB XLS)  Click here for additional data file
Genes (112): LMO1, MATN3, MTCL1, TAF5, YBX2, RNF34, SLC25A4, SEC24C, ZSCAN21, CDKN2AIP, CIAO2A, MAPK7, EIF4A2, MAP3K10, NEK4, LRRN3, LEMD3, DENND5A, PIAS3, ABCB9, KLHL5, CEP164, PAWR, HOXB5, CHN2, CD164L2, PLEKHJ1, NIPBL, PDIA6, PBX3, MIGA2, FAR2, STRADB, ATP2A2, MTMR14, PER1, DNAJC1, PKN2, CLCN3, LMBR1L, GRIA3, PKNOX2, P4HA2, KANK1, GAL3ST3, EIF4EBP1, CARD11, RBFOX1, NEFM, PKP4, NSMAF, RTF1, PURG, FOXP1, ATP13A2, DCUN1D5, FHIP1B, TMEM94, LRFN4, CD163, SMAP1, NPTN, FREM2, KMT5C, RLF, PTPRD, SLITRK2, ADGRL3, DUSP16, LRRN1, SLC37A4, ADM, ADGRB3, PAM, IL10, TBPL1, PYGO2, SLC12A6, CSMD1, DHX57, STX5, CNTFR, KAT2B, HAS2, SNX5, ZER1, RAP1A, TCF7, ATG5, H2AX, SIX2, CITED4, AARS1, DYNC1LI2, IGF1R, DBT, ARSJ, DOCK7, CRTAP, NR6A1, CCT3, CSK, NFXL1, SYNPR, MAMDC2, CCNT2, PCGF2, PLCL2, DYRK3, TOM1L1, PPARGC1B, SLCO5A1

Column: pone.0006309.s005.xls-all-Unnamed_18
Caption: were performed in mirbase. A complete list of the targets could be found in **table S5**  Complete list of the miRNA predicted targets(0.05 MB XLS)  Click here for additional data file
Genes (28): SSH2, CARMIL3, GRM8, PRRC2A, JAG2, SMARCB1, NDUFAB1, ZFPM2, SFRP2, ZBTB22, TMEM128, LRRC4, BRD7, EIF3A, NASP, MED13, XPO7, NFKBIA, CCAR2, MYCN, JAK2, YY1, C11orf58, SIAH1, RPL35A, DCUN1D3, ACTG1, KLHDC2
